Paper: PMC12549544 (part 3 of 3)
Source: Rummagene, which extracts columns of genes from supplementary tables. Genes are given as human symbols even where the study used another organism, and not in the table's order.

Column: mmc2.xlsx-TY_D56_VS_D77-Name
Genes (5): ALDH1A3, SRPX, DUSP26, DLK1, FST

Column: mmc2.xlsx-TY_D77_VS_D105-Name
Genes (68): TTC39B, TMTC4, H1-0, MYO1A, PTGDS, ITGB6, MT-ND4L, PPL, CHRNA9, ADD2, DIAPH3, INSIG1, TOP2A, STMN1, DNA2, ANLN, DAB1, PDCD7, MMEL1, MT-CO2, KBTBD13, TAL1, SLC25A17, PIK3IP1, C1orf232, MT-ND5, IRS2, PENK, PDK1, MT-ND4, FAM171B, HOMER1, DMTN, RPS27L, ACTC1, GPR158, GABRD, FST, SYTL1, NCAPG2, NPTX2, GUCA1B, ISLR, MT-CO1, SH3TC1, MMD2, HAO1, RMND5A, CDK1, KIT, APOA1, MT-CYB, KLF5, MT-CO3, FAM110A, COL14A1, BFSP1, PIEZO2, MYOC, MCF2, WNK4, MCRIP2, PRKN, C2CD2, PDK2, KNTC1, CBARP, HMCN1
